Paper: PMC11720021
Source: Rummagene, which extracts columns of genes from supplementary tables. Genes are given as human symbols even where the study used another organism, and not in the table's order.

Column: ijms-26-00015.nxml-Table_1-CMT_Type
Genes (6): MPZ FIG4 SH3TC2 PMP22 GJB1 GDAP1

Column: ijms-26-00015.nxml-Table_1-Mutated_Gene
Genes (7): GJB1 PMP22 FIG4 GDAP1 MPZ SH3TC2 LITAF
